Gene lists read by software from the paper's tables and supplementary files (Rummagene). Names were converted to human gene symbols, whatever the organism studied; row order is not kept.

Genes (241): ABCC2, ABCC3, ADGRG1, AKR1C1, ALDH1B1, ALDH2, ALDOA, ALDOC, ALOX12B, ARCN1, ARPC1B, ARTN, ASS1, BAG2, BHLHE40, BIK, BLVRB, BMP1, BMP5, BNIP3, BSG, BYSL, C1QTNF3, C1R, C1S, C4BPB, CA11, CALB1, CAPG, CCL26, CCL5, CCND1, CCNL1, CD1D, CD68, CD82, CDA, CDH16, CDH3, CDKN2A, CEL, CFB, CFD, CHORDC1, CLCA2, CLN5, COL17A1, COXFA4L3, CPT1B, CRABP2, CRIM1, CSTA, CSTB, CTSD, CTSS, CXCL10, CYP4F12, DBP, DEPP1, DGAT2, DGKA, DHX35, DHX58, DKK1, DUSP2, EGLN3, EMP3, EPSTI1, EXOG, FABP4, FABP5, FABP6, FN1, FOS, FUT2, FXYD5, GATA2, GJB5, GNA15, GOLIM4, GPRC5A, GRM4, GSN, GSTA4, HCAR3, HDAC3, HIPK2, HLA-A, HLA-DQB1, HLA-E, HLA-F, HLA-G, HMGCL, HRG, HSPA8, HSPB3, HTRA1, IER3, IFI27, IFI44L, IFI6, IFIT1, IGFBP6, IGSF3, IGSF8, IKBKE, IL19, IL1A, IL1B, IL32, IPO7, IRF7, IRF9, ITGA3, ITGA5, ITM2B, KLK11, KLK6, KLK8, KRT1, KRT14, KRT16, KRT4, LAMC2, LAPTM5, LDHC, LGALS1, LOC102724197, LOXL2, LRMDA, LRRC41, LUM, LYPD3, MAGED1, MAOA, MAOB, MARCO, MB, MEGF6, MEGF9, MFAP5, MMD, MMP1, MMP28, MRPL47, MSC, MSLN, MUC16, MX1, MX2, NBL1, NCF2, NDRG1, NEFM, NFE2, NFKB2, NGFR, NNMT, NPEPL1, NR1D1, NTRK3, OAS1, OAS3, OSGIN1, PAPSS2, PCIF1, PCSK5, PDK2, PDZK1IP1, PFKFB4, PGAP6, PHLDA3, PIM1, PLAU, PLAUR, PLOD1, PSCA, PSPC1, PTPRF, PUM3, RAB3D, RAC2, RAD1, RDH16, RDX, RELB, RHBDD2, RHBDL1, RRAD, RRAS, S100A11, S100A14, SELENOP, SEMA4B, SERPINB1, SERPINB7, SERPINE1, SETBP1, SH3BGRL3, SHISAL1, SLC12A2, SLC12A3, SLC25A19, SLC37A1, SLC67A1, SOAT1, SPACA9, SQOR, SREBF1, SRPX2, ST3GAL3, STXBP2, SYNGR2, TBC1D10A, TCIM, TGFB1I1, TIGAR, TJP3, TMPRSS3, TNFRSF14, TNFRSF25, TNFRSF9, TNNC1, TNNT1, TPM2, TRAF1, TRIM15, TRIM47, TRPV4, UBA7, UBD, UBP1, UGT1A6, ULBP2, UNG, UTS2, VIM, WFDC2, WNT4, WNT7A, ZNF33A
Column: 1471-2407-11-200-S1.XLS-Sheet1-332_gnens_Ratio_pamc82P3_pamc82P0
Caption: than parental PAMC82 cells, but not significantly different to the second-generation line PAMC82-P2 (Figure **1**)  Additional file 1Gene Array of PAMC82-P3 and PAMC82  Click here for file

Genes (242): ABCC2, ACKR3, AKR1C1, ALDH1B1, ALDH2, ALDOA, ALDOC, ALOX12B, AOC1, ARCN1, ARPC1B, ARTN, ASS1, BAG2, BCAT1, BHLHE40, BLVRB, BMP1, BMP5, BSG, BYSL, C1R, C1S, C4BPB, CA11, CALB1, CAPG, CCDC152, CCL26, CCND1, CD1D, CD68, CD82, CDA, CDH16, CDH3, CDKN2A, CFD, CHAC2, CHKB, CHORDC1, CLCA2, CLN5, COBLL1, COL17A1, COXFA4L3, CRABP2, CRIM1, CSTA, CSTB, CTSD, CTSS, CXCL10, CYP4F12, DEPDC7, DEPP1, DGAT2, DGKA, DHX35, DHX58, DKK1, DUSP2, EGFL7, EGLN3, EMP3, EPSTI1, EXOG, FABP4, FABP6, FAM234A, FBXO32, FN1, FOS, FUT2, FXYD5, GDPD3, GGTLC1, GJB5, GNA15, GOLIM4, GPRC5A, GRM4, GSDMD, GSN, GSTA4, HIPK2, HMGCL, HRG, HSPA8, HSPB3, HTRA1, IER3, IFI44L, IFI6, IGFBP6, IGSF3, IGSF8, IL19, IL1A, IL1B, IL32, IRF7, ISOC1, ITGA3, ITGA5, ITGB6, ITM2B, KLHDC8B, KLK11, KLK6, KLK8, KREMEN2, KRT1, KRT14, KRT4, LAMC2, LAPTM5, LDHC, LGALS1, LOXL2, LRMDA, LRRC75B, LUM, LYPD3, LYRM7, MACIR, MAOA, MARCO, MB, MEGF6, MEGF9, MFAP5, MMD, MMP1, MOB3A, MSLN, MX1, MX2, MYO1G, NCF2, NDFIP1, NDRG1, NEFM, NFE2, NGFR, NNMT, NOL6, NR1D1, NTRK3, NUPR1, OAS1, OAS3, OLFML2A, ORAI3, P4HTM, PBX1, PCIF1, PCSK5, PDK2, PDZK1IP1, PFKFB4, PGAP6, PHLDA3, PIGM, PIK3IP1, PLAC8, PLAU, PLAUR, PLEKHG5, PNO1, POMGNT1, PSPC1, PTGR1, PTPRF, PUM3, RAD1, RDX, REEP6, RHBDF2, RHBDL1, RHOBTB3, RNF31, RRAD, RRAS, RRP15, RUSF1, S100A11, SACK1A, SELENOM, SERINC2, SERPINB1, SERPINB7, SERPINE1, SETBP1, SH3BGRL3, SHISA5, SLC12A2, SLC25A19, SLC37A1, SLC67A1, SMC5, SOAT1, SPACA9, SQOR, SREBF1, SRPX2, ST3GAL3, STAP2, STXBP2, STYXL1, SYNPO, TBC1D10A, TCIM, TENT5A, TFB2M, TIGAR, TJP3, TMEM171, TMEM175, TMEM45A, TMPRSS3, TNFRSF14, TNFRSF9, TNNC1, TNNT1, TPM2, TRAF1, TRIM47, TRPV4, TSPAN1, TYMP, UBA7, UGT1A6, UNG, UTS2, VIM, WDR77, WFDC2, WNT4, WNT7A, WWC1, ZC3H12A
Column: 1471-2407-11-200-S1.XLS-Sheet1-Unnamed_4
Caption: than parental PAMC82 cells, but not significantly different to the second-generation line PAMC82-P2 (Figure **1**)  Additional file 1Gene Array of PAMC82-P3 and PAMC82  Click here for file

Genes (220): ABCC2, ACKR3, AKR1C1, ALDH1B1, ALDH2, ALDOA, ALDOC, ALOX12B, ARCN1, ARPC1B, ARTN, ASS1, BAG2, BCAT1, BHLHE40, BLVRB, BMP1, BMP5, BSG, BYSL, C1QTNF3, C1R, C1S, C4BPB, CA11, CALB1, CAPG, CCL26, CCL5, CCND1, CD1D, CD68, CD82, CDA, CDH16, CDH3, CDKN2A, CFB, CFD, CHORDC1, CLCA2, CLN5, COBLL1, COL17A1, CPT1B, CRABP2, CRIM1, CSTA, CSTB, CTSD, CTSS, CXCL10, CYP4F12, DEPP1, DGAT2, DGKA, DHX35, DKK1, DUSP2, EGFL7, EGLN3, EMP3, EPSTI1, EXOG, FABP4, FABP5, FABP6, FBXO32, FN1, FOS, FUT2, FXYD5, GGTLC1, GJB5, GNA15, GOLIM4, GPRC5A, GRM4, GSN, GSTA4, HIPK2, HLA-C, HLA-E, HLA-G, HMGCL, HRG, HSPA1L, HSPB3, HTRA1, IER3, IFI44L, IFI6, IGFBP6, IGSF3, IGSF8, IKBKE, IL19, IL1A, IL1B, IRF7, ITGA3, ITGA5, ITGB6, ITM2B, KCTD11, KLK11, KLK6, KLK8, KREMEN2, KRT1, KRT14, KRT4, LAMC2, LDHC, LGALS1, LOXL2, LRMDA, LUM, MAOA, MARCO, MB, MEGF6, MEGF9, MFAP5, MMD2, MMP1, MMP28, MOB3A, MSLN, MX1, MX2, MYO1G, NBL1, NCF2, NDFIP1, NDRG1, NEFM, NFE2, NGFR, NNMT, NOL6, NPEPL1, NR1D1, NTRK3, OAS1, OAS3, OLFML2A, PBX1, PCIF1, PCSK5, PDK2, PFKFB4, PGAP6, PHLDA3, PIGM, PLAC8, PLAU, PLAUR, PSPC1, PTGR1, PTPRF, PUM3, RAD1, RDX, REEP6, RHBDF2, RHBDL1, RHOBTB3, RNF31, RRAD, RRAS, S100A11, SELENOP, SERINC2, SERPINB1, SERPINB7, SERPINE1, SETBP1, SH3BGRL3, SLC12A2, SLC25A19, SLC37A1, SLC67A1, SMC5, SOAT1, SPACA9, SQOR, SREBF1, SRPX2, ST3GAL3, STXBP2, SYNGR2, SYNPO, TBC1D10A, TCIM, TENT5A, TFB2M, TIGAR, TJP3, TMPRSS3, TNFRSF14, TNFRSF25, TNFRSF9, TNNC1, TNNT1, TPM2, TRAF1, TRIM15, TRIM47, TRPV4, UBA7, UBD, UGT1A6, ULBP2, UNG, UTS2, VIM, WFDC2, WNT4, WNT7A
Column: 1471-2407-11-200-S1.XLS-Sheet1-Unnamed_5
Caption: than parental PAMC82 cells, but not significantly different to the second-generation line PAMC82-P2 (Figure **1**)  Additional file 1Gene Array of PAMC82-P3 and PAMC82  Click here for file

Paper: PMC3115915
